Paper: PMC4590813
Gene lists read by software from the paper's tables and supplementary files (Rummagene). Names were converted to human gene symbols, whatever the organism studied; row order is not kept.

Column: JPHAR2013-151432.nxml--Batch; JPHAR2013-151432.nxml--Formulation_types; JPHAR2013-151432.nxml--Ratio; JPHAR2013-151432.nxml--Formulation; JPHAR2013-151432.nxml--Formulation_codes
Caption: F1 to F15 were active against P. falciparum 3D7 at a very low concentration, **Table 9**  In vitro antimalarial activity of various formulationsF1F2F3F4F5F6F7F8F9F10F11F12F13F14F15ARTMChloroquine
Genes (10): F9 F5 F12 F11 F2 F8 F7 ATP5PF F3 F10
